Gene lists read by software from the paper's tables and supplementary files (Rummagene). Names were converted to human gene symbols, whatever the organism studied; row order is not kept.

Genes (15): PSMA1, PSMA2, PSMA3, PSMA4, PSMA5, PSMA6, PSMA7, PSMB1, PSMB2, PSMB3, PSMB4, PSMB5, PSMB6, PSMB7, PSMD10
Column: 4250013.f3.doc-0-primer
Caption: Supplemental Table 3: primer list for real-time PCR  Click here for additional data file

Paper: PMC9125429
